Paper: PMC8477010 (part 6 of 7)
Gene lists read by software from the paper's tables and supplementary files (Rummagene). Names were converted to human gene symbols, whatever the organism studied; row order is not kept.

Column: Table_8.XLSX-Cell-type-specific_Velmeshev-Unnamed_133
Genes (8): AOPEP, ARL6IP5, DIRAS2, KCNB2, LDLRAD3, MGAT4C, PARD3, ZNRF2

Column: Table_8.XLSX-Cell-type-specific_Velmeshev-Unnamed_134
Genes (8): EPHB1, LPCAT2, PCDH7, PSEN1, SLC20A2, SUB1, SV2B, TMEM132D

Column: Table_8.XLSX-Cell-type-specific_Velmeshev-Unnamed_135
Genes (8): ADAP2, CDK19, EEF1A1, GPC6, KIF3A, MERTK, MPPED2, YWHAZ

Column: Table_8.XLSX-Cell-type-specific_Velmeshev-Unnamed_136
Genes (8): ACVR1, ARL15, ATP5MJ, BSG, FLRT2, KHDRBS3, MAP4K5, RGMA

Column: Table_8.XLSX-Cell-type-specific_Velmeshev-Unnamed_137
Genes (8): ATP5F1B, BCAS1, CAMK2N1, FYN, GRIA1, MAML2, PTN, RPL13

Column: Table_8.XLSX-Cell-type-specific_Velmeshev-Unnamed_138
Genes (6): AGPAT4, BASP1, DYNC1H1, MAPK10, PTMA, TLN2

Column: Table_8.XLSX-Cell-type-specific_Velmeshev-Unnamed_139
Genes (7): GPR37, GPR85, LIFR, PRKAR1B, SOX5, TSC22D1, UVRAG

Column: Table_8.XLSX-Cell-type-specific_Velmeshev-Unnamed_140
Genes (7): AHCYL1, ANKIB1, APLP1, FRMD3, NRCAM, PIAS1, TUBA4A

Column: Table_8.XLSX-Cell-type-specific_Velmeshev-Unnamed_141
Genes (7): APLP2, C1orf21, IKZF1, MAML2, MYH9, RYBP, TUBB

Column: Table_8.XLSX-Cell-type-specific_Velmeshev-Unnamed_142
Genes (6): ARHGAP21, ATP6V0A1, BRK1, DOCK9, IL6ST, MAP3K5

Column: Table_8.XLSX-Cell-type-specific_Velmeshev-Unnamed_143
Genes (7): ADAMTS17, C1QA, FAM184A, HINT1, JAM3, MTCH1, ZFP36L1

Column: Table_8.XLSX-Cell-type-specific_Velmeshev-Unnamed_144
Genes (5): ATP6AP1, DDAH1, HINT1, RPS19, USP6NL

Column: Table_8.XLSX-Cell-type-specific_Velmeshev-Unnamed_145
Genes (7): CSGALNACT1, FOLH1, LRP1, PJA2, PTEN, RASAL2, SNX3

Column: Table_8.XLSX-Cell-type-specific_Velmeshev-Unnamed_146
Genes (7): ATP2A2, CSMD2, GRAMD1C, MEF2C, PIK3R5, QDPR, SCARB1

Column: Table_8.XLSX-Cell-type-specific_Velmeshev-Unnamed_147
Genes (7): DISC1, KIAA1549L, KIF1A, MTUS1, PTBP2, XKR4, ZFHX4

Column: Table_8.XLSX-Cell-type-specific_Velmeshev-Unnamed_148
Genes (6): ANO4, DLC1, GAB2, LY6E, SNRK, SYN1

Column: Table_8.XLSX-Cell-type-specific_Velmeshev-Unnamed_149
Genes (7): B3GNT5, CAMK2B, DOCK7, HS3ST5, MYRIP, PLPPR4, SERINC5

Column: Table_8.XLSX-Cell-type-specific_Velmeshev-Unnamed_150
Genes (7): C1QC, CDHR3, FAM110B, GABRB2, LGALS1, PLAAT3, SKP1

Column: Table_8.XLSX-Cell-type-specific_Velmeshev-Unnamed_151
Genes (7): CHPT1, GALNT18, PPP3CB, SELENOP, SLC24A3, TAGLN3, TBC1D5

Column: Table_8.XLSX-Cell-type-specific_Velmeshev-Unnamed_152
Genes (7): ARPP21, FA2H, LRP4, MIS18BP1, NRN1, TANC1, TMEM130

Column: Table_8.XLSX-Cell-type-specific_Velmeshev-Unnamed_153
Genes (6): ATP5F1B, CHD9, HSPA8, NCAM2, RPS28, ZHX3

Column: Table_8.XLSX-Cell-type-specific_Velmeshev-Unnamed_154
Genes (6): BSN, COL4A2, CSF3R, CTTNBP2, FOXO1, TSPYL1

Column: Table_8.XLSX-Cell-type-specific_Velmeshev-Unnamed_155
Genes (6): CNTNAP4, MGLL, SCN2A, SEC62, STAG1, TTYH1

Column: Table_8.XLSX-Cell-type-specific_Velmeshev-Unnamed_156
Genes (7): ANKS1A, CRMP1, ERMN, LYNX1, MAPK4, MTSS1, TMSB4X

Column: Table_8.XLSX-Cell-type-specific_Velmeshev-Unnamed_157
Genes (7): CAMK2N1, GPR158, IFI16, IQGAP1, MAST4, RUNDC3B, SLC12A5

Column: Table_8.XLSX-Cell-type-specific_Velmeshev-Unnamed_158
Genes (7): ANKDD1A, ASAP1, B4GAT1, CYFIP2, MAL, RPL10, RUBCNL

Column: Table_8.XLSX-Cell-type-specific_Velmeshev-Unnamed_159
Genes (7): ARHGAP25, C1QTNF4, COLGALT2, CRB1, CYTH3, TANC2, USP11

Column: Table_8.XLSX-Cell-type-specific_Velmeshev-Unnamed_160
Genes (7): ASPH, FCHSD2, GNB4, LANCL1, RAC1, SLC12A2, SNCB

Column: Table_8.XLSX-Cell-type-specific_Velmeshev-Unnamed_161
Genes (6): CDH20, CEP85L, OCIAD1, PALM2AKAP2, RAP1A, SCAMP5

Column: Table_8.XLSX-Cell-type-specific_Velmeshev-Unnamed_162
Genes (7): CHGA, LGR4, NFIA, RPS6, SPRED1, SYNGR1, USP54

Column: Table_8.XLSX-Cell-type-specific_Velmeshev-Unnamed_163
Genes (6): ATP9A, LRRTM3, PCSK5, PGRMC1, SEMA4D, SNED1

Column: Table_8.XLSX-Cell-type-specific_Velmeshev-Unnamed_164
Genes (7): COBL, GNG3, HCK, LDLRAD3, MEF2C, PDE7B, SAMD4A

Column: Table_8.XLSX-Cell-type-specific_Velmeshev-Unnamed_165
Genes (7): ANXA6, CAMK2G, HIPK2, PAM, SKP1, TAFA2, TBC1D4

Column: Table_8.XLSX-Cell-type-specific_Velmeshev-Unnamed_166
Genes (7): CDK5R1, CTNNB1, DOCK4, HIP1, KCNT2, RHBDF2, TAGLN3

Column: Table_8.XLSX-Cell-type-specific_Velmeshev-Unnamed_167
Genes (7): ANKRD28, BBLN, DCLK2, OTUD7A, PLCG2, RBMS1, STMN3

Column: Table_8.XLSX-Cell-type-specific_Velmeshev-Unnamed_168
Genes (6): AFF1, COX4I1, GRIN1, LRMDA, NFIB, SECISBP2L

Column: Table_8.XLSX-Cell-type-specific_Velmeshev-Unnamed_169
Genes (6): AK5, CCDC85B, CHGB, RERG, TGFBR2, TRIO

Column: Table_8.XLSX-Cell-type-specific_Velmeshev-Unnamed_170
Genes (7): ATP6V1A, CDH10, NIPBL, PICALM, RPLP1, SLC8A2, TPCN1

Column: Table_8.XLSX-Cell-type-specific_Velmeshev-Unnamed_171
Genes (7): ADD3, ATG4C, DSCAML1, FOXO1, MAPK1, RUNX2, SOD1

Column: Table_8.XLSX-Cell-type-specific_Velmeshev-Unnamed_172
Genes (7): ACSL6, ARHGAP12, ATP2B2, PTPRN, TJP1, ZNF638, ZSWIM6

Column: Table_8.XLSX-Cell-type-specific_Velmeshev-Unnamed_173
Genes (5): BNIP3, GHITM, LMTK1, PRKG1, TMSB4X

Column: Table_8.XLSX-Cell-type-specific_Velmeshev-Unnamed_174
Genes (6): ARF1, FGFR2, MRC1, MYO10, SH3D19, SNX3

Column: Table_8.XLSX-Cell-type-specific_Velmeshev-Unnamed_175
Genes (5): BMP2K, BMPR2, CD86, GUK1, PRKAR1A

Column: Table_8.XLSX-Cell-type-specific_Velmeshev-Unnamed_176
Genes (6): BBS9, DST, MLLT11, PDP1, PRKCA, RGS10

Column: Table_8.XLSX-Cell-type-specific_Velmeshev-Unnamed_177
Genes (6): CACNB4, H3-3B, KCNAB2, SSH2, SYN1, TRPM3

Column: Table_8.XLSX-Cell-type-specific_Velmeshev-Unnamed_178
Genes (6): APBB2, ATP6V0D1, CAMKV, FAM177B, PCCA, SERPINE2

Column: Table_8.XLSX-Cell-type-specific_Velmeshev-Unnamed_179
Genes (5): B4GAT1, ENTPD1, FNBP1, INTU, SCOC

Column: Table_8.XLSX-Cell-type-specific_Velmeshev-Unnamed_180
Genes (5): CDK5R1, MED12L, RPS15, RTL8C, TGFBR1

Column: Table_8.XLSX-Cell-type-specific_Velmeshev-Unnamed_181
Genes (6): ACTB, CHGB, MKLN1, RABAC1, SHROOM4, ZSWIM6

Column: Table_8.XLSX-Cell-type-specific_Velmeshev-Unnamed_182
Genes (6): ACTR2, BCL2, CSGALNACT1, MYO1E, RAPGEF2, TUBB4B

Column: Table_8.XLSX-Cell-type-specific_Velmeshev-Unnamed_183
Genes (6): AMER2, CAMK1D, CTSB, DGKG, NAP1L1, SORBS2

Column: Table_8.XLSX-Cell-type-specific_Velmeshev-Unnamed_184
Genes (6): ADCY2, ATP2C1, ATP6V0E2, IMMP2L, MAP1LC3A, SPP1

Column: Table_8.XLSX-Cell-type-specific_Velmeshev-Unnamed_186
Genes (5): GNAS, HSPA1A, PHYHIP, QKI, RNF130

Column: Table_8.XLSX-Cell-type-specific_Velmeshev-Unnamed_187
Genes (6): ACTG1, GRM8, KANK1, KIF13B, PDE3B, TUBB4A

Column: Table_8.XLSX-Cell-type-specific_Velmeshev-Unnamed_189
Genes (5): AGAP1, DNAH7, HSPH1, RPL15, SPIDR

Column: Table_8.XLSX-Cell-type-specific_Velmeshev-Unnamed_190
Genes (5): ABLIM1, CCDC88A, ENO1, NAV2, SOD1

Column: Table_8.XLSX-Cell-type-specific_Velmeshev-Unnamed_191
Genes (5): ARHGAP5, ATP6V0D1, DYNC1H1, MAF, SERF2

Column: Table_8.XLSX-Cell-type-specific_Velmeshev-Unnamed_192
Genes (6): APBB2, ATP6AP1, ATP6V1F, FMN1, KIF6, PRKD1

Column: Table_8.XLSX-Cell-type-specific_Velmeshev-Unnamed_193
Genes (5): ARHGEF12, B2M, FTH1, SLC39A11, SYT5

Column: Table_8.XLSX-Cell-type-specific_Velmeshev-Unnamed_194
Genes (5): CPE, FTL, FXYD7, SPOCK2, SRCIN1

Column: Table_8.XLSX-Cell-type-specific_Velmeshev-Unnamed_195
Genes (6): DIRAS2, FNBP1, IMMP2L, NCOA7, RPS27A, SV2A

Column: Table_8.XLSX-Cell-type-specific_Velmeshev-Unnamed_196
Genes (6): GNAI1, KHDRBS3, NFIB, RPLP2, SLC25A3, TSPYL1

Column: Table_8.XLSX-Cell-type-specific_Velmeshev-Unnamed_197
Genes (6): CELF2, EIF1, ESRRG, MOB3B, PDE7B, PRKACB

Column: Table_8.XLSX-Cell-type-specific_Velmeshev-Unnamed_198
Genes (6): GPX4, LPP, NR3C1, PPP1R12B, SDK1, SLC6A17

Column: Table_8.XLSX-Cell-type-specific_Velmeshev-Unnamed_200
Genes (5): G3BP2, GMDS, ITSN1, NFASC, TMEM130

Column: Table_8.XLSX-Cell-type-specific_Velmeshev-Unnamed_201
Genes (5): EFNA5, KIFAP3, MOAP1, PPP1R16B, PTPRK

Column: Table_8.XLSX-Cell-type-specific_Velmeshev-Unnamed_202
Genes (5): ARHGEF12, ARL15, GNG3, MORF4L1, PHLDB1

Column: Table_7.XLSX-C5_CC_-_Up-Unnamed_6
Caption: and their clusters, we summarized some examples (enrichment details for top gene sets) in **Supplementary Table 7**  Details on the top enriched gene sets in Veh-K/W, Mem-KO/WT, and KO-M/V transcript groups, showing information on individual genes contributed to the enrichments such as original rank and running enrichment score. The rank metric score for each gene in GSEA is calculated by using a default signal-to-noise ratio ranking metric. The rank of 14 for HTR2A indicates its rank in the whole-gene input list. A tap also indicates the association of the genes that significantly contributed to the enrichment of Veh-K/W transcripts for “postsynaptic membrane” gene sets with excitatory, inhibitory, and both excitatory and inhibitory synaptic functions  Click here for additional data file
Genes (347): AAGAB, ACADM, ACIN1, ADAMTS4, AFDN, AFF2, AKAP8L, ALKBH5, ALYREF, AP5Z1, APBB1, APEX1, API5, AR, ARHGAP18, ARL6IP4, ASCC1, ASCC2, ASCC3, ATOH8, ATP6V0A1, ATPAF2, ATXN2L, BARD1, BASP1, BAZ2A, BCAS2, BCLAF1, BDNF, BMP2K, BNIP3L, BRD1, BRD2, C12orf57, CACTIN, CARMIL1, CASC3, CBLL1, CBX4, CBY1, CCNL1, CCNL2, CD2BP2, CDC34, CDC5L, CDK12, CDK13, CDYL, CHD5, CHTOP, CIRSR, CKAP4, CLK2, CLK3, CNOT7, COPS4, CPSF6, CRNKL1, CRY2, CSNK1A1, CTR9, CWC15, CWC22, CWC25, CXXC1, CYGB, DAZAP2, DDX17, DDX39A, DDX39B, DDX3X, DDX42, DDX46, DENND1B, DGKQ, DGKZ, DHX15, DHX36, DOCK1, DPP3, DUSP10, DUSP11, DYRK1A, DYRK3, EAF1, EFTUD2, EHMT2, EIF4A3, EIF4ENIF1, ELL, EP400, EPAS1, ERBIN, FAM107A, FAM76B, FBXL4, FIBP, FNBP4, FNDC1, FOXO4, FTO, FYTTD1, GADD45A, GATAD2A, GATAD2B, GCAT, GLI2, GLI3, GLIS2, GLYR1, GPATCH2, GRK5, GTF2E2, GTF2H2C, GTF2H4, HABP4, HAUS6, HBP1, HDAC5, HEXIM2, HIF1A, HIF3A, HIPK1, HNRNPU, HP1BP3, HSF4, HSPA1A, HSPA1B, IFI16, IK, IL16, ITPKC, JADE1, KAT6A, KAZN, KIF22, KMT2E, LHPP, LIMK1, LMNA, LPXN, LUC7L2, LUC7L3, MAGOH, MAML1, MAML2, MAML3, MAPK14, MAPT, MBD1, MBD4, MECOM, MEF2C, METTL3, MOCS2, MORF4L1, MPP1, NAMPT, NCAPG2, NCBP3, NEK6, NFATC4, NFKBIZ, NOC3L, NONO, NOSTRIN, NR3C1, NR4A2, NRIP1, NSRP1, NXF1, NXT1, OGG1, OSGEP, PABPN1, PACSIN2, PATL1, PCBP1, PHF5A, PHF7, PIAS1, PIAS2, PIAS3, PIN1, PIP5K1A, PLAG1, PLCB1, PLRG1, PNISR, PNN, POLDIP3, POLI, POLR2D, POLR3D, POMP, PPIE, PPIG, PPIH, PPP1CC, PPP1R16B, PPP1R8, PQBP1, PRCC, PRKAA1, PRKAA2, PRKACA, PRP4K, PRPF18, PRPF19, PRPF3, PRPF31, PRPF4, PRPF40A, PRPF40B, PRPF6, PRPF8, PSKH1, PSME4, PSPC1, PUM1, RAF1, RBBP6, RBM10, RBM11, RBM14, RBM15, RBM15B, RBM19, RBM25, RBM27, RBM39, RBM4, RBM4B, RBM8A, RCHY1, REXO4, RFXAP, RING1, RNF113A, RNF169, RNF34, RNPS1, RREB1, RSRC1, RUFY1, S100PBP, SAP130, SAP18, SARNP, SART1, SART3, SCNM1, SDCBP2, SETD1A, SETD1B, SF3A1, SF3A2, SF3A3, SF3B1, SF3B2, SFMBT2, SFPQ, SGK1, SLU7, SMC4, SMC5, SMC6, SMNDC1, SMU1, SMURF2, SNRNP40, SNRNP70, SNRPA1, SNRPB2, SNURF, SNW1, SON, SPOP, SPRTN, SREK1, SRP54, SRRM1, SRRM2, SRSF1, SRSF10, SRSF11, SRSF12, SRSF2, SRSF3, SRSF4, SRSF5, SRSF6, SRSF7, SRSF9, SUMO1, SURF2, SYF2, TAB1, TAF5L, TAP2, TARDBP, TATDN2, TBXA2R, TCF12, TCF3, TENM1, TEPSIN, TERT, TFIP11, THAP7, THOC1, THOC2, THOC3, THOC6, THOC7, THRAP3, TIMM50, TKT, TMEM179B, TOE1, TOPORS, TRIP11, TRIP12, TUT1, U2AF1, U2AF1L4, U2AF2, UNC45A, USP22, VPS72, WAC, WBP4, WHR1, WRN, WTAP, YLPM1, YTHDC1, ZBTB16, ZC3H13, ZC3H14, ZC3H18, ZCCHC12, ZMIZ1, ZNF106, ZNF217, ZNF638, ZNF830

Column: Table_7.XLSX-C5_CC_-_Up-Unnamed_12
Genes (417): ACTB, ACTL6A, ACTL6B, ACTR5, ACTR8, AFF4, AHCTF1, AKAP8L, ALKBH1, ANKRD17, ANP32E, APTX, AR, ARID1A, ARID1B, ARRB1, ASF1A, ASF1B, ASH2L, ASXL1, ASXL2, ASXL3, ATRX, BACC1, BAZ1A, BAZ1B, BAZ2A, BCAS3, BEND3, BPTF, BRD8, BRD9, BRMS1, BRMS1L, BUD31, CALCOCO1, CAPN2, CBX1, CBX2, CBX3, CBX5, CBX6, CBX7, CBX8, CCAR2, CCND2, CDK12, CDK13, CDK4, CDK9, CEBPB, CECR2, CENPA, CENPB, CENPC, CENPF, CHAF1A, CHAF1B, CHD3, CHD4, CHD5, CHEK1, CHMP2A, CHMP7, CHRAC1, CITED2, CNOT12, COPS5, CPSF6, CREB1, CREB3L1, CREB3L2, CREBBP, CSNK2A1, CSNK2A2, CSNK2B, CTNNB1, CTR9, DDX11, DDX6, DFFA, DFFB, DHX9, DLX5, DNMT1, DNMT3A, DPF1, DPF2, DPF3, DVL3, E2F1, E2F4, EED, EHMT2, EIF3E, ELL, EME2, EN1, EN2, ENC1, EOMES, EP400, ESCO1, ESR1, ETV3, EXOSC10, EXOSC3, EXOSC4, EXOSC5, EZH2, FAM111A, FANK1, FER, FOXC1, GABPA, GATA3, GATAD2A, GATAD2B, GLYR1, H1-0, H2BC9, H3-3A, H3-3B, HAT1, HDAC1, HDAC2, HELLS, HEY2, HIC1, HIRA, HLCS, HMGA1, HMGB1, HMGB2, HMGB3, HMGN1, HMGN2, HMGN3, HMGN5, HMGXB4, HNRNPC, HNRNPK, HP1BP3, HR, HSF1, HTRA2, ICE1, ICE2, IKZF1, INCENP, ING2, ING3, INO80, INO80B, INO80C, INO80E, IPO4, IRF1, IRF4, IST1, JMJD1C, JUN, JUNB, JUND, KAT2A, KAT5, KAT6A, KAT6B, KAT7, KAT8, KDM1A, KDM1B, KDM3A, KDM3B, KDM4A, KDM4C, KDM4D, KIF22, KLF2, KLF4, KLHDC3, KMT2E, KMT5C, L3MBTL1, LDB1, LEMD2, LOXL2, LRWD1, MAF, MAGED1, MAU2, MAX, MBD2, MBD3, MBD4, MCM2, MCM7, MCMBP, MCRS1, MECP2, MED1, MEF2A, MEF2C, MEF2D, MEN1, MIS18A, MORC2, MORF4L1, MPHOSPH8, MSH6, MTA1, MTA2, MTA3, MTBP, MUC1, MXD1, MYC, MYCN, MYOCD, NACC2, NASP, NCAPD3, NCOA1, NCOA3, NCOR1, NCOR2, NEDD4, NFATC1, NFATC2, NFE2L2, NFRKB, NIPBL, NR1D1, NR1H3, NRIP1, NSD1, NSMF, NUCKS1, NUFIP1, OIP5, ORC2, PADI2, PAF1, PARK7, PARPBP, PAWR, PAX6, PBRM1, PCGF2, PCID2, PCNA, PDS5A, PDS5B, PELP1, PHC2, PHF10, PHF12, PINK1, PLCB1, PLK1, PLK2, PML, POGZ, POLA1, POLR3D, POLR3G, POLR3GL, POU4F1, POU4F2, PPARD, PPARGC1A, PPP1R10, PSIP1, RAD17, RAD21, RAD50, RAD51, RAD51AP1, RAN, RARA, RARG, RB1, RBBP4, RBBP7, RBL1, RBL2, RBMX, RCC1, RELA, RFX3, RIF1, RING1, RNF2, RNF20, RNF40, RPA2, RRP1B, RRP8, RSF1, RUNX2, RUVBL1, RUVBL2, RXRA, SALL1, SAP130, SATB1, SCRT2, SETD1A, SETD3, SFPQ, SFR1, SHPRH, SIN3A, SIN3B, SIRT1, SIRT2, SIRT7, SKIC3, SKIC8, SLF1, SLX4, SMAD2, SMAD3, SMAD4, SMARCA1, SMARCA2, SMARCA4, SMARCA5, SMARCAD1, SMARCB1, SMARCC1, SMARCC2, SMARCD1, SMARCD2, SMARCD3, SMARCE1, SMC3, SMCR8, SNAI1, SNAI2, SOS1, SOS2, SOX10, SOX18, SP1, SPI1, SRCAP, SRF, SS18L1, STAG1, STAG2, STAG3, STAT1, STAT3, STAT6, SUDS3, SUMO1, SUPT6H, SUV39H1, SUV39H2, SUZ12, SWI5, TAF1, TAF4, TAF5, TAL1, TARDBP, TBP, TBX6, TCF12, TCF3, TCF4, TCF7, TCF7L2, TCP1, TELO2, TFPT, THRB, TIMELESS, TIPIN, TMPO, TOP2B, TOX4, TP53, TP63, TP73, TRIM24, TRIM28, TRNP1, TRPS1, TRRAP, TTC21B, TTI2, UBA1, UBE2A, UBE2B, UBR2, UCHL5, UHRF1, UHRF2, UPF1, USF1, USP3, UXT, WAPL, WBP2, WDR76, WDR82, XRCC1, YEATS4, YY1, YY2, ZBTB7A, ZC3H8, ZEB2, ZNF385A, ZNHIT1

Column: Table_7.XLSX-C5_CC_-_Up-Unnamed_18
Genes (79): AQR, BCAS2, BUD13, BUD31, CASC3, CDC40, CDC5L, CRNKL1, CWC15, CWC22, CWC27, DHX15, DHX8, EFTUD2, EIF4A3, GCFC2, HTATSF1, IK, LSM2, LSM3, LSM4, LSM5, LSM6, LSM7, LSM8, LUC7L, LUC7L2, LUC7L3, MFAP1, PHF5A, PLRG1, PPIE, PPIL1, PRPF18, PRPF19, PRPF3, PRPF31, PRPF38A, PRPF39, PRPF4, PRPF40A, PRPF40B, PRPF6, PRPF8, RBM22, RBM8A, RBMX2, RNF113A, SART1, SF3A1, SF3A2, SF3A3, SF3B1, SF3B2, SF3B3, SF3B4, SF3B5, SMU1, SNRNP40, SNRPA1, SNRPB, SNRPB2, SNRPC, SNRPD1, SNRPD2, SNRPD3, SNRPE, SNRPF, SNRPG, SNRPN, SNW1, SRRM2, SYF2, TFIP11, TXNL4A, U2AF2, WBP4, XAB2, ZMAT2

Column: Table_7.XLSX-C5_CC_-_Down-Unnamed_6
Genes (215): ABCF1, APEX1, APOD, AURKAIP1, CANX, CHCHD1, DAP3, DDX3X, DHX9, DNAJC21, EEF2, EIF2A, EIF2AK2, EIF2AK3, EIF2AK4, EIF2D, EIF3H, EIF4G1, FMR1, FXR2, GADD45GIP1, GCN1, GEMIN5, HBA2, HSPA14, KGD4, LARP4, LARP4B, MALSU1, MCTS1, METTL17, MPV17L2, MRPL1, MRPL10, MRPL11, MRPL12, MRPL13, MRPL14, MRPL15, MRPL16, MRPL17, MRPL18, MRPL19, MRPL2, MRPL20, MRPL21, MRPL22, MRPL23, MRPL24, MRPL27, MRPL28, MRPL3, MRPL30, MRPL32, MRPL33, MRPL34, MRPL35, MRPL36, MRPL37, MRPL38, MRPL39, MRPL4, MRPL40, MRPL41, MRPL42, MRPL43, MRPL44, MRPL45, MRPL46, MRPL47, MRPL48, MRPL49, MRPL50, MRPL51, MRPL52, MRPL53, MRPL54, MRPL55, MRPL57, MRPL58, MRPL9, MRPS10, MRPS11, MRPS12, MRPS14, MRPS15, MRPS16, MRPS17, MRPS18A, MRPS18B, MRPS18C, MRPS2, MRPS21, MRPS22, MRPS23, MRPS24, MRPS25, MRPS26, MRPS27, MRPS28, MRPS30, MRPS31, MRPS33, MRPS34, MRPS35, MRPS5, MRPS6, MRPS7, MRPS9, MT3, MTERF4, MTG1, MTG2, MTRFR, NCK1, NDUFA7, NDUFAB1, NSUN3, NSUN4, NUFIP1, NUFIP2, PNPT1, PPARGC1A, PTCD3, RACK1, RBM3, RPL10, RPL10A, RPL11, RPL12, RPL13, RPL13A, RPL14, RPL15, RPL17, RPL18, RPL18A, RPL19, RPL21, RPL22, RPL22L1, RPL23, RPL23A, RPL24, RPL26, RPL27, RPL27A, RPL28, RPL29, RPL3, RPL30, RPL31, RPL32, RPL34, RPL35, RPL35A, RPL36, RPL36A, RPL36AL, RPL37, RPL37A, RPL38, RPL39, RPL4, RPL5, RPL7, RPL7A, RPL7L1, RPL8, RPL9, RPLP0, RPLP1, RPLP2, RPS10, RPS11, RPS12, RPS13, RPS14, RPS15, RPS15A, RPS16, RPS17, RPS18, RPS19, RPS2, RPS20, RPS21, RPS23, RPS24, RPS25, RPS26, RPS27, RPS27A, RPS27L, RPS28, RPS29, RPS3, RPS3A, RPS4Y1, RPS5, RPS6, RPS6KL1, RPS7, RPS8, RPS9, RPSA, RRBP1, RSL24D1, SERP1, SF1, SNCA, SRP68, SURF6, UBA52, ZNF622

Column: Table_7.XLSX-C5_CC_-_Down-Unnamed_12
Genes (455): ABCB10, ABCB7, ABCB8, ACAD11, ACAD9, ACADVL, AFG3L2, AGK, AIFM1, AIFM3, ALAS2, ALDH18A1, APOO, APOOL, ATP11B, ATP5F1A, ATP5F1B, ATP5F1C, ATP5F1D, ATP5F1E, ATP5MC1, ATP5MC2, ATP5MC3, ATP5ME, ATP5MF, ATP5MG, ATP5PD, ATP5PF, ATP5PO, AURKAIP1, BCL2L1, BCS1L, BDH1, BOK, CBX3, CDS2, CHCHD1, CHCHD10, CHCHD3, CHCHD6, CHDH, CKMT1B, CLPX, CLU, CNP, COA3, COQ10A, COQ10B, COQ2, COQ3, COQ4, COQ5, COQ6, COQ7, COQ8A, COQ8B, COQ9, COX10, COX11, COX15, COX16, COX18, COX20, COX4I1, COX5A, COX5B, COX6A1, COX6A2, COX6B1, COX6B2, COX6C, COX7A2, COX7A2L, COX7B, COX7C, COX8A, COXFA4, COXFA4L2, CPT2, CRAT, CRLS1, CYC1, CYCS, CYP11A1, DAP3, DHODH, DNAJC11, DNAJC15, DNAJC19, DNAJC30, DPY19L1, DPY19L3, DPY19L4, DUSP18, ECSIT, EFHD1, EMD, ENDOG, ERAL1, ERN1, ETFDH, EXOG, FAM169A, FDXR, FECH, FOXRED1, FPGS, GATM, GCAT, GHITM, GOT2, GPD2, GRPEL1, GRPEL2, GUF1, HADHA, HADHB, HCCS, HIGD1A, HIGD2A, HSPD1, IMMP1L, IMMP2L, IMMT, ITPR1, KCNH1, KGD4, L2HGDH, LBR, LDHD, LEMD2, LEMD3, LETM1, LETM2, LETMD1, LMNB1, LMNB2, LRPPRC, LRRK2, LYN, MAIP1, MATR3, MCU, MCUR1, MICU1, MICU2, MICU3, MPC1, MPC2, MPV17, MPV17L2, MRPL1, MRPL10, MRPL11, MRPL12, MRPL13, MRPL14, MRPL15, MRPL16, MRPL17, MRPL18, MRPL19, MRPL2, MRPL20, MRPL21, MRPL22, MRPL23, MRPL24, MRPL27, MRPL28, MRPL3, MRPL30, MRPL32, MRPL33, MRPL34, MRPL35, MRPL36, MRPL37, MRPL38, MRPL39, MRPL4, MRPL40, MRPL41, MRPL42, MRPL43, MRPL44, MRPL45, MRPL46, MRPL47, MRPL48, MRPL49, MRPL50, MRPL51, MRPL52, MRPL53, MRPL54, MRPL55, MRPL57, MRPL58, MRPL9, MRPS10, MRPS11, MRPS12, MRPS14, MRPS15, MRPS16, MRPS17, MRPS18A, MRPS18B, MRPS18C, MRPS2, MRPS21, MRPS22, MRPS23, MRPS24, MRPS25, MRPS26, MRPS27, MRPS28, MRPS30, MRPS31, MRPS33, MRPS34, MRPS35, MRPS5, MRPS6, MRPS7, MRPS9, MRS2, MT-ATP6, MT-ATP8, MT-CO1, MT-CO2, MT-CO3, MT-CYB, MT-ND1, MT-ND2, MT-ND3, MT-ND4, MT-ND4L, MT-ND5, MT-ND6, MTCH1, MTCH2, MTFP1, MTG1, MTG2, MTHFD2L, MYOC, NDUFA1, NDUFA10, NDUFA11, NDUFA12, NDUFA13, NDUFA2, NDUFA3, NDUFA5, NDUFA6, NDUFA7, NDUFA8, NDUFA9, NDUFAB1, NDUFAF1, NDUFAF2, NDUFAF3, NDUFAF4, NDUFAF5, NDUFAF6, NDUFB10, NDUFB11, NDUFB2, NDUFB3, NDUFB4, NDUFB5, NDUFB6, NDUFB7, NDUFB8, NDUFB9, NDUFC1, NDUFC2, NDUFS1, NDUFS2, NDUFS3, NDUFS4, NDUFS5, NDUFS6, NDUFS7, NDUFS8, NDUFV1, NDUFV2, NDUFV3, NEMP1, NEMP2, NEU4, NME4, NNT, NOA1, NRM, NUTF2, OMA1, OPA1, OXA1L, P2RX3, P2RX4, P2RX5, P2RX6, P2RX7, PAM16, PARK7, PARL, PDE2A, PET100, PGS1, PHB1, PHB2, PINK1, PISD, PLA2G4A, PLA2G4B, PMPCA, PMPCB, PPIF, PPOX, PRODH, PSEN1, PSEN2, PTCD3, PTPMT1, RCC1L, RDH13, RNF13, ROMO1, RPS3, RSAD2, SCO1, SCO2, SDHA, SDHAF4, SDHB, SDHC, SDHD, SFXN1, SFXN4, SHMT2, SIGMAR1, SIRT1, SIRT4, SIRT5, SLC25A1, SLC25A10, SLC25A11, SLC25A12, SLC25A13, SLC25A14, SLC25A15, SLC25A16, SLC25A18, SLC25A19, SLC25A20, SLC25A22, SLC25A23, SLC25A24, SLC25A25, SLC25A26, SLC25A27, SLC25A28, SLC25A29, SLC25A3, SLC25A30, SLC25A32, SLC25A33, SLC25A34, SLC25A35, SLC25A36, SLC25A37, SLC25A38, SLC25A39, SLC25A4, SLC25A40, SLC25A42, SLC25A44, SLC25A45, SLC25A47, SLC25A5, SLC25A51, SLC25A53, SLC27A1, SLC8B1, SLC9B2, SMAD1, SMAD3, SMDT1, SMIM20, SNCA, SPAG4, SPG7, SPNS1, SRC, STAR, STAT3, STOML2, SUN1, SUN2, SURF1, TAMM41, THEM4, TIMM10, TIMM10B, TIMM13, TIMM17A, TIMM17B, TIMM21, TIMM22, TIMM23B, TIMM29, TIMM44, TIMM50, TIMM8A, TIMM8B, TIMM9, TIMMDC1, TM7SF2, TMEM11, TMEM120A, TMEM120B, TMEM126A, TMEM126B, TMEM14C, TMEM177, TMEM201, TMEM43, TMEM65, TMEM70, TOMM40, TOR1AIP1, TRA2B, TRAP1, TTC19, TYMS, UCP2, UCP3, UNC50, UQCC1, UQCC2, UQCC3, UQCR10, UQCR11, UQCRB, UQCRC1, UQCRC2, UQCRFS1, UQCRHL, UQCRQ, YME1L1, ZMPSTE24

Column: Table_7.XLSX-C5_CC_-_Down-Unnamed_18
Genes (400): A2M, ABI3BP, ACAN, ACHE, ADAM11, ADAM19, ADAMTS1, ADAMTS10, ADAMTS12, ADAMTS13, ADAMTS15, ADAMTS2, ADAMTS20, ADAMTS3, ADAMTS4, ADAMTS5, ADAMTS8, ADAMTS9, ADAMTSL2, ADAMTSL4, ADAMTSL5, AEBP1, AGRN, AGT, ALPL, ANG, ANGPTL2, ANGPTL6, ANXA1, ANXA11, ANXA2, ANXA4, ANXA5, ANXA6, ANXA7, APLP1, APOA1, APOE, ASPN, BCAM, BCAN, BGN, BMP7, C17orf58, C1QA, C1QB, C1QC, CALR, CASK, CBLN1, CBLN4, CCBE1, CCDC80, CD151, CD180, CD248, CDH13, CDH2, CDON, CFP, CHAD, CHADL, CHI3L1, CLEC14A, CLEC3B, CLU, COCH, COL10A1, COL11A1, COL11A2, COL12A1, COL13A1, COL14A1, COL15A1, COL16A1, COL17A1, COL18A1, COL19A1, COL1A1, COL1A2, COL20A1, COL22A1, COL23A1, COL24A1, COL25A1, COL26A1, COL27A1, COL28A1, COL2A1, COL3A1, COL4A1, COL4A2, COL4A3, COL4A4, COL4A5, COL4A6, COL5A1, COL5A2, COL5A3, COL6A1, COL6A2, COL6A3, COL6A5, COL6A6, COL7A1, COL8A1, COL8A2, COL9A1, COL9A2, COL9A3, COLEC12, COLQ, COMP, CRELD1, CRISPLD2, CSPG4, CSTB, CTHRC1, CTSB, CTSC, CTSD, CTSF, CTSH, CTSS, CTSZ, CXCL12, DAG1, DCN, DGCR6, DLG1, DMP1, DST, ECM1, ECM2, EDIL3, EFEMP1, EFEMP2, EFNA5, EGFL6, EGFL7, EGFLAM, ELFN1, ELFN2, ELN, EMID1, EMILIN1, EMILIN2, ENTPD2, ERBIN, F12, F13A1, F3, FBLN1, FBLN2, FBLN5, FBN1, FBN2, FGF1, FGF10, FGF9, FGFBP3, FGFR2, FGL2, FLRT1, FLRT2, FLRT3, FMOD, FN1, FRAS1, FREM1, FREM2, FREM3, GDF10, GFOD2, GLG1, GP1BA, GPC1, GPC2, GPC3, GPC4, GPC5, GPC6, GPLD1, GREM1, HAPLN1, HAPLN2, HAPLN3, HAPLN4, HDGF, HMCN1, HMCN2, HNRNPM, HPSE, HSD17B12, HSP90B1, HSPG2, HTRA1, ICAM1, IGFBP7, IMPG1, IMPG2, ITGA6, ITIH2, ITIH5, KAZALD1, KRT1, L1CAM, LAD1, LAMA1, LAMA2, LAMA3, LAMA4, LAMA5, LAMB1, LAMB2, LAMB3, LAMC1, LAMC2, LAMC3, LEFTY2, LGALS1, LGALS3, LGALS3BP, LGALS4, LINGO1, LINGO2, LINGO3, LINGO4, LMAN1, LOX, LOXL1, LOXL2, LRIG1, LRIG2, LRIG3, LRRC24, LRRC32, LRRC3B, LRRN1, LRRN2, LRRTM1, LRRTM3, LRRTM4, LTBP1, LTBP2, LTBP3, LTBP4, LUM, MATN1, MATN2, MATN4, MDK, MEGF9, MFAP1, MFAP2, MFAP4, MFAP5, MFGE8, MGP, MMP11, MMP14, MMP15, MMP16, MMP17, MMP19, MMP2, MMP23B, MMP24, MMP25, MMP28, MMP9, MMRN2, MUC2, MXRA7, MYOC, NAV2, NCAM1, NCAN, NDNF, NDP, NID1, NID2, NPNT, NPPA, NTN1, NTN4, NYX, OGN, OLFML2A, OMD, OPTC, P3H1, P3H2, PCOLCE, PCSK6, PDGFB, PHOSPHO1, PKM, PLOD3, PLSCR1, PODN, POSTN, PRELP, PRG4, PRTN3, PSAP, PTN, PTPRZ1, PTX3, PXDN, RARRES2, RBP3, RELL2, RELN, RTBDN, RTN4RL1, RTN4RL2, S100A10, S100A4, S100A6, S100A8, S100A9, SBSPON, SCARA3, SDC2, SDC3, SEMA3B, SEMA7A, SERAC1, SERPINA3, SERPINB1, SERPINB6, SERPINB8, SERPINB9, SERPINE1, SERPINE2, SERPINF1, SERPING1, SERPINH1, SFRP1, SFRP2, SHH, SMC3, SMOC1, SMOC2, SOD3, SPARC, SPARCL1, SPOCK2, SPON1, SRPX, SRPX2, SSC5D, SULF1, TECTA, TFIP11, TGFB1, TGFB1I1, TGFB2, TGFB3, TGFBI, TGFBR3, TGM2, TGM4, THBS1, THBS2, THBS3, THBS4, THSD4, TIMP2, TIMP3, TIMP4, TINAGL1, TLR3, TNC, TNFRSF11B, TNN, TNR, TNXB, TRIL, UCMA, USH2A, VASN, VCAN, VEGFA, VIT, VTN, VWA1, VWC2, VWF, WNT11, WNT2, WNT2B, WNT3, WNT4, WNT5A, WNT5B, WNT6, WNT7A, ZP2

Column: Table_7.XLSX-C5_BP_-_Up-Unnamed_6
Genes (402): ACTL6A, AKAP8, AKAP8L, APBB1, APOBEC1, ARID4A, ARID4B, ARRB1, ASH1L, ASH2L, ASXL1, ATF2, ATF7IP, ATG5, ATM, ATRX, ATXN7, ATXN7L3, AURKA, AUTS2, BAP1, BAZ1A, BAZ1B, BAZ2A, BCL6, BCOR, BEND3, BRCA1, BRCA2, BRCC3, BRD1, BRD4, BRD7, BRD8, BRMS1, BRMS1L, BRPF1, BRPF3, C6orf89, CAMK2D, CARM1, CBX8, CCNA2, CCNB1, CDC73, CDK1, CDK2, CDK5, CDK9, CHD1, CHD5, CHEK1, CHTOP, CLOCK, COPRS, CREBBP, CRTC2, CTBP1, CTCF, CTNNB1, CTR9, CUL4B, CXXC1, DDB1, DDB2, DMAP1, DNMT1, DNMT3A, DNMT3B, DOT1L, DPF1, DPF2, DPF3, DPY30, DR1, DRD1, DTX3L, EED, EHMT1, EHMT2, EID1, ELK4, ELP3, ENY2, EP300, EP400, EPC1, EPC2, EPOP, EYA1, EYA2, EYA3, EYA4, EZH1, EZH2, FBL, FBLL1, FLCN, FMR1, GATA2, GATA3, GTF2B, GTF3C4, HAT1, HCFC1, HDAC1, HDAC10, HDAC11, HDAC2, HDAC3, HDAC4, HDAC5, HDAC6, HDAC7, HDAC8, HDAC9, HELLS, HIPK4, HLCS, HR, HSF4, HUWE1, IGF2, ING2, ING3, ING4, ING5, ISL1, IWS1, JADE1, JADE2, JADE3, JAK2, JARID2, JDP2, JMJD1C, JMJD6, KANSL1, KANSL1L, KANSL2, KANSL3, KAT2A, KAT2B, KAT5, KAT6A, KAT6B, KAT7, KAT8, KDM1A, KDM1B, KDM2A, KDM2B, KDM3A, KDM3B, KDM4A, KDM4B, KDM4C, KDM4D, KDM5A, KDM5B, KDM5C, KDM5D, KDM6A, KDM6B, KDM7A, KDM8, KMT2A, KMT2B, KMT2C, KMT2D, KMT2E, KMT5A, KMT5B, KMT5C, LDB1, LEF1, LEO1, LMNA, LRRK2, MAP3K12, MAP3K7, MAPK3, MAPK8, MBD1, MBD2, MBD3, MBIP, MCRS1, MEAF6, MECOM, MECP2, MEN1, MIER1, MIER2, MLLT6, MORC2, MORF4L1, MORF4L2, MPHOSPH8, MRGBP, MSL1, MSL2, MSL3, MT3, MTA1, MTA2, MTA3, MTF2, MTHFR, MUC1, MYB, MYSM1, NAA40, NAA50, NAA60, NACC2, NAP1L2, NCOA1, NCOA3, NEK11, NELFE, NIPBL, NOC2L, NOS1, NSD1, NTMT1, OGT, OTUB1, PADI2, PADI6, PAF1, PAGR1, PAX5, PAX7, PAXBP1, PAXIP1, PCGF1, PCGF2, PCGF3, PCGF5, PCGF6, PER2, PHB1, PHC1, PHF1, PHF10, PHF19, PHF2, PHF20, PHF8, PIH1D1, PINK1, PIWIL2, PKN1, POLE3, POLE4, PPARGC1A, PPHLN1, PPM1F, PRDM12, PRDM16, PRDM2, PRDM4, PRDM5, PRDM9, PRKAA1, PRKAA2, PRKCA, PRKCB, PRKCD, PRKD1, PRKD2, PRMT1, PRMT2, PRMT3, PRMT5, PRMT6, PRMT7, PRMT8, PRMT9, PWP1, PYGO2, RBBP5, RBM14, RCOR1, REST, RIF1, RING1, RLF, RNF168, RNF2, RNF20, RNF40, RNF8, RPS6KA4, RPS6KA5, RSF1, RTF1, RUVBL1, RUVBL2, RYBP, SAP30, SAP30L, SART3, SATB1, SET, SETD1A, SETD1B, SETD2, SETD3, SETD5, SETD6, SETD7, SETDB1, SETDB2, SETMAR, SFPQ, SGF29, SIN3A, SIN3B, SIRT1, SIRT2, SIRT3, SIRT7, SKI, SKIC8, SKP1, SMAD4, SMARCAD1, SMARCB1, SMYD1, SMYD2, SMYD3, SNCA, SNW1, SPI1, SRCAP, SREBF1, SUDS3, SUPT3H, SUPT6H, SUPT7L, SUV39H1, SUV39H2, SUZ12, TADA1, TADA2A, TADA2B, TADA3, TAF1, TAF10, TAF12, TAF5, TAF5L, TAF6L, TAF7, TAF9, TAF9B, TBL1X, TBL1XR1, TET1, TET2, TET3, TGFB1, TRIM16, TRIM28, TRIM37, TRIP12, TRRAP, UBE2A, UBE2B, UBE2E1, UBE2N, UBR2, UBR5, UHRF1, UIMC1, USP15, USP16, USP21, USP22, USP3, USP49, USP51, USP7, UTY, VEGFA, VRK1, WAC, WBP2, WDR5, WDR5B, WDR70, WDR82, YEATS2, YEATS4, ZBTB7B, ZMPSTE24, ZNF274, ZNF335, ZNF451, ZNHIT1
